Source: Rummagene, which extracts columns of genes from supplementary tables. Genes are given as human symbols even where the study used another organism, and not in the table's order.

Genes (13): CCR1, CCR9, CXCR4, CCR5, CCR6, CXCR5, CCR8, CCR3, CCR4, CX3CR1, CCR7, CXCR3, CCR2
Column: 1401675_JI_1401675_Supplemental_Figures_1.pdf-1-GAPDH
Caption: Data Supplement

Genes (10): CXCR4, CX3CR1, CCR4, CCR6, CCR9, CXCR5, CCR7, CXCR3, CCR5, CCR2
Column: 1401675_JI_1401675_Supplemental_Figures_1.pdf-1-CCR1
Caption: Data Supplement

Paper: PMC4238746
